Paper: PMC9005657
Source: Rummagene, which extracts columns of genes from supplementary tables. Genes are given as human symbols even where the study used another organism, and not in the table's order.

Column: 41598_2022_9825_MOESM2_ESM.xlsx-Proteins-Gene_Name
Caption: We identified **2**  Supplementary Information 2
Genes (1143): AARSD1, ABHD14B, ABL1, ACAA1, ACAN, ACE2, ACP5, ACP6, ACTN4, ACVRL1, ADA, ADAM15, ADAM22, ADAM23, ADAM8, ADAMTS13, ADAMTS15, ADGRE2, ADGRG1, ADGRG2, ADM, AFP, AGER, AGR2, AGR3, AGRP, AHCY, AIF1, AIFM1, AIMP1, AKR1B1, AKT1S1, ALCAM, ALDH1A1, ALDH3A1, ALPP, AMBP, AMIGO2, AMN, ANG, ANGPT1, ANGPT2, ANGPTL1, ANGPTL3, ANGPTL4, ANGPTL7, ANPEP, ANXA1, ANXA10, ANXA11, ANXA4, AOC1, AOC3, APBB1IP, APEX1, APLP1, APOM, APP, AREG, ARG1, ARHGAP1, ARHGAP25, ARHGEF12, ARNT, ARSA, ARSB, ARTN, ASAH2, ASGR1, ATG4A, ATP6AP2, ATP6V1D, ATP6V1F, AXIN1, AXL, AZU1, B4GALT1, B4GAT1, BACH1, BAG6, BAMBI, BANK1, BCAM, BCAN, BCL2L11, BCR, BGN, BID, BIRC2, BLMH, BLVRB, BMP4, BMP6, BOC, BRK1, BST1, BST2, BTC, BTN3A2, C1QA, C1QTNF1, C2, CA1, CA12, CA13, CA14, CA2, CA3, CA4, CA5A, CA6, CA9, CADM3, CALCA, CALCOCO1, CALR, CAMKK1, CANT1, CAPG, CARHSP1, CASP2, CASP3, CASP8, CBL, CBLN4, CCDC80, CCL11, CCL13, CCL14, CCL15, CCL16, CCL17, CCL18, CCL19, CCL20, CCL21, CCL23, CCL24, CCL25, CCL27, CCL28, CCL4, CCL5, CCL7, CCL8, CCN1, CCN4, CCT5, CD109, CD160, CD163, CD164, CD177, CD1C, CD200, CD200R1, CD207, CD209, CD22, CD244, CD27, CD274, CD28, CD2AP, CD300C, CD300E, CD300LF, CD300LG, CD302, CD33, CD38, CD4, CD40, CD40LG, CD46, CD48, CD5, CD58, CD59, CD6, CD63, CD69, CD70, CD74, CD79B, CD83, CD84, CD93, CD99L2, CDC27, CDCP1, CDH1, CDH15, CDH17, CDH2, CDH3, CDH5, CDH6, CDHR2, CDHR5, CDKN1A, CDNF, CDON, CDSN, CEACAM1, CEACAM3, CEACAM5, CEACAM8, CERT1, CES1, CES2, CETN2, CFC1, CFHR5, CGA, CGB3, CHI3L1, CHIT1, CHL1, CHRDL2, CKAP4, CLEC10A, CLEC11A, CLEC14A, CLEC1A, CLEC1B, CLEC4A, CLEC4C, CLEC4D, CLEC4G, CLEC5A, CLEC6A, CLEC7A, CLIP2, CLMP, CLSPN, CLSTN1, CLSTN2, CLSTN3, CLUL1, CNDP1, CNPY2, CNTN1, CNTN2, CNTN4, CNTN5, CNTNAP2, COCH, COL18A1, COL1A1, COL4A1, COL9A1, COLEC12, COMP, COMT, CPA1, CPA2, CPB1, CPE, CPM, CPVL, CPXM1, CR2, CRADD, CRELD2, CRH, CRHBP, CRIM1, CRIP2, CRIPTO, CRISP2, CRKL, CRNN, CRTAC1, CRTAM, CRX, CSF1, CSF2RA, CSF3, CSNK1D, CST3, CST5, CST6, CSTB, CTF1, CTRC, CTSC, CTSD, CTSF, CTSH, CTSL, CTSO, CTSS, CTSV, CTSZ, CX3CL1, CXADR, CXCL10, CXCL11, CXCL12, CXCL13, CXCL14, CXCL16, CXCL17, CXCL5, CXCL6, CXCL8, CXCL9, DAB2, DAG1, DAPP1, DCBLD2, DCN, DCTN1, DCTN2, DCTPP1, DDAH1, DDC, DDR1, DECR1, DEFA1, DEFB4A, DFFA, DGKZ, DIABLO, DKK1, DKK3, DKK4, DKKL1, DLK1, DLL1, DNAJB1, DNER, DPEP1, DPEP2, DPP10, DPP4, DPP6, DPP7, DRAXIN, DRG2, DSC2, DSG3, DSG4, DUSP3, ECE1, EDA2R, EDAR, EDIL3, EFEMP1, EFNA4, EGF, EGFL7, EGFR, EGLN1, EIF4B, EIF4EBP1, EIF4G1, EIF5A, ELOA, ENAH, ENG, ENO2, ENPP7, ENTPD2, ENTPD5, ENTPD6, EPCAM, EPHA10, EPHA2, EPHB4, EPHB6, EPO, ERBB2, ERBB3, ERBB4, ERBIN, EREG, ERP44, ESAM, ESM1, EZR, F11, F11R, F2R, F3, F7, FABP2, FABP4, FABP6, FABP9, FADD, FAM3B, FAM3C, FAP, FAS, FASLG, FBP1, FCAR, FCER2, FCGR2A, FCGR2B, FCGR3B, FCN2, FCRL1, FCRL2, FCRL3, FCRL5, FCRL6, FCRLB, FES, FETUB, FGF19, FGF2, FGF21, FGF5, FGFBP1, FGFR2, FGR, FHIT, FKBP1B, FKBP4, FKBP5, FKBP7, FLI1, FLRT2, FLT1, FLT3, FLT3LG, FLT4, FOLR1, FOLR2, FOLR3, FOSB, FOXO1, FOXO3, FRZB, FST, FSTL3, FUCA1, FURIN, FUS, FUT8, FXYD5, GAL, GALNT10, GALNT2, GALNT3, GALNT7, GAMT, GAS6, GBP2, GCG, GCNT1, GDF15, GDF2, GDNF, GFER, GFRA1, GFRA2, GFRA3, GGA1, GGT5, GH1, GH2, GHRL, GKN1, GLB1, GLO1, GLRX, GNLY, GOPC, GP1BA, GPA33, GPC1, GPC5, GPNMB, GRAP2, GRN, GSAP, GSTP1, GUSB, GZMA, GZMB, GZMH, HAGH, HAO1, HAVCR1, HAVCR2, HBEGF, HBQ1, HCLS1, HDGF, HEXA, HEXIM1, HGF, HLA-E, HMBS, HMOX1, HMOX2, HNMT, HPGDS, HS3ST3B1, HS6ST1, HSD11B1, HSP90B1, HSPB1, HSPB6, HSPG2, HTRA2, ICA1, ICAM1, ICAM2, ICAM3, ICAM4, ICAM5, ICOSLG, IDUA, IFI30, IFNG, IFNGR1, IFNGR2, IFNL1, IFNLR1, IGF1R, IGF2R, IGFBP1, IGFBP2, IGFBP3, IGFBP6, IGFBP7, IGFBPL1, IGSF3, IKBKG, IKZF2, IL10, IL10RA, IL10RB, IL12B, IL12RB1, IL13, IL13RA1, IL15, IL15RA, IL16, IL17A, IL17C, IL17D, IL17F, IL17RA, IL17RB, IL18BP, IL18R1, IL1A, IL1B, IL1R1, IL1R2, IL1RN, IL2, IL20, IL20RA, IL22RA1, IL24, IL27, IL2RA, IL2RB, IL32, IL33, IL33R, IL36R, IL3RA, IL4, IL4R, IL5, IL5RA, IL6, IL6R, IL7, IL7R, ILKAP, IMPA1, ING1, INHBC, INPP1, INPPL1, IQGAP2, IRAG2, IRAK1, IRAK4, IRF9, ISLR2, ITGA11, ITGA5, ITGA6, ITGAM, ITGAV, ITGB1, ITGB1BP1, ITGB1BP2, ITGB2, ITGB5, ITGB6, ITGB7, ITM2A, JAM2, JCHAIN, JUN, KAZALD1, KDR, KIFBP, KIR2DL3, KIRREL2, KIT, KITLG, KLB, KLK10, KLK11, KLK12, KLK13, KLK14, KLK4, KLK6, KLK8, KLRD1, KPNA1, KRT19, KYAT1, KYNU, L1CAM, LACTB2, LAG3, LAIR1, LAIR2, LAMA4, LAMP3, LAP3, LAT, LAT2, LAYN, LCN2, LDLR, LEP, LEPR, LGALS1, LGALS3, LGALS4, LGALS7, LGALS8, LGALS9, LGMN, LHB, LIF, LIFR, LILRA5, LILRB1, LILRB2, LILRB4, LILRB5, LPL, LRIG1, LRP1, LRP11, LRPAP1, LRRN1, LSP1, LTA, LTA4H, LTBP2, LTBR, LXN, LY75, LY9, LYAR, LYN, LYPD1, LYPD3, LYVE1, MAD1L1, MAEA, MAGED1, MANF, MANSC1, MAP2K6, MAP4K5, MAPT, MARCO, MASP1, MATN2, MATN3, MAX, MB, MBL2, MCFD2, MDGA1, MDK, MEGF9, MEP1B, MEPE, MERTK, MESD, MET, METAP1, METAP1D, METAP2, METRNL, MFAP5, MFGE8, MGMT, MIA, MIF, MILR1, MLN, MME, MMP1, MMP10, MMP12, MMP2, MMP3, MMP7, MMP9, MOG, MPO, MRC2, MSLN, MSMB, MSR1, MSTN, MUC16, MVK, MYO9B, MYOC, NAA10, NAAA, NADK, NAMPT, NBL1, NBN, NCAM1, NCAN, NCF2, NCLN, NCR1, NCS1, NDRG1, NECTIN2, NECTIN4, NEFL, NELL1, NF2, NFATC1, NFATC3, NFKBIE, NGF, NID1, NID2, NINJ1, NMNAT1, NOMO1, NOS3, NOTCH1, NOTCH3, NPDC1, NPM1, NPPB, NPPC, NPTXR, NPY, NQO2, NRCAM, NRP1, NRP2, NRTN, NT5C3A, NT5E, NTF3, NTF4, NTRK2, NTRK3, NUB1, NUCB2, NUDT5, NXPH1, OLR1, OMD, OMG, OPTC, OSCAR, OSM, OSMR, P4HB, PADI2, PAEP, PAG1, PAK4, PAM, PAMR1, PAPPA, PARK7, PARP1, PCDH1, PCDH17, PCOLCE, PCSK9, PDCD1, PDCD1LG2, PDGFA, PDGFB, PDGFC, PDGFRA, PDGFRB, PDP1, PEAR1, PEBP1, PECAM1, PFDN2, PFKM, PGF, PGLYRP1, PHOSPHO1, PI3, PIGR, PIK3AP1, PILRA, PILRB, PLA2G10, PLA2G4A, PLA2G7, PLAT, PLAUR, PLIN1, PLTP, PLXDC1, PLXNA4, PLXNB1, PLXNB2, PLXNB3, PMVK, PODXL, PODXL2, PON2, PON3, PPIB, PPM1B, PPP1R2, PPP1R9B, PPP3R1, PPY, PRCP, PRDX1, PRDX3, PRDX5, PRDX6, PREB, PRELP, PRKAB1, PRKCQ, PRKRA, PROC, PROK1, PRSS2, PRSS27, PRSS8, PRTFDC1, PRTG, PRTN3, PSG1, PSIP1, PSMA1, PSMD9, PSME1, PSPN, PTH1R, PTK7, PTN, PTP4A1, PTPN1, PTPN6, PTPRF, PTPRJ, PTPRM, PTPRS, PTS, PTX3, PVALB, PVR, PXN, QDPR, QPCT, RAB6A, RARRES1, RARRES2, RASA1, RASSF2, RBKS, RCOR1, REG1A, REG3A, REG4, RELT, REN, RET, RETN, RFNG, RGMA, RGMB, RGS8, RIGI, RNASE3, RNF31, ROBO1, ROBO2, ROR1, RP2, RPS6KB1, RRM2B, RSPO1, RSPO3, RTN4R, S100A11, S100A12, S100A16, S100A4, S100P, SAA4, SCAMP3, SCARA5, SCARB2, SCARF1, SCARF2, SCG2, SCGB1A1, SCGB3A1, SCGB3A2, SCGN, SCLY, SDC1, SDC4, SELE, SELL, SELP, SELPLG, SEMA3F, SEMA4C, SEMA7A, SEPTIN9, SERPINA12, SERPINA5, SERPINA7, SERPINA9, SERPINB6, SERPINB8, SERPINE1, SEZ6L, SEZ6L2, SFRP1, SFTPA1, SFTPD, SH2B3, SH2D1A, SIGLEC1, SIGLEC10, SIGLEC6, SIGLEC7, SIGLEC9, SIRPA, SIRPB1, SIRT2, SIRT5, SIT1, SKAP1, SLAMF1, SLAMF7, SLAMF8, SLITRK2, SLITRK6, SMAD1, SMAD5, SMOC1, SMOC2, SMPD1, SNAP23, SNAP29, SNCG, SOD1, SOD2, SORCS2, SORT1, SOST, SPARC, SPARCL1, SPINK1, SPINK4, SPINK5, SPINT1, SPINT2, SPOCK1, SPON1, SPON2, SPP1, SPRY2, SRC, SRP14, SRPK2, SSC4D, ST3GAL1, ST6GAL1, STAMBP, STC1, STIP1, STK4, STX16, STX6, STX8, STXBP3, SULT1A1, SULT2A1, SUMF2, TACC3, TACSTD2, TAFA5, TANK, TBCB, TBL1X, TCL1A, TCL1B, TCN2, TDRKH, TEK, TFF2, TFF3, TFPI, TFPI2, TFRC, TGFA, TGFB1, TGFBI, TGFBR2, TGFBR3, TGM2, THBD, THBS2, THBS4, THOP1, THPO, THY1, TIE1, TIGAR, TIMD4, TIMP1, TIMP4, TINAGL1, TLR3, TMPRSS15, TMPRSS5, TMSB10, TNC, TNF, TNFAIP8, TNFRSF10A, TNFRSF10B, TNFRSF10C, TNFRSF11A, TNFRSF12A, TNFRSF13B, TNFRSF13C, TNFRSF14, TNFRSF19, TNFRSF1A, TNFRSF1B, TNFRSF21, TNFRSF4, TNFRSF6B, TNFRSF9, TNFSF10, TNFSF11, TNFSF12, TNFSF13, TNFSF13B, TNFSF14, TNNI3, TNR, TNXB, TOP2B, TP53, TPMT, TPP1, TPPP3, TPSAB1, TPT1, TRAF2, TREM1, TREML2, TRIM21, TRIM5, TSHB, TSLP, TXLNA, TXNDC15, TXNDC5, TYMP, TYRO3, UBAC1, UBE2F, ULBP2, UMOD, UNC5C, USO1, USP8, VAMP5, VASH1, VASN, VAT1, VCAM1, VCAN, VEGFA, VEGFC, VEGFD, VIM, VMO1, VPS37A, VPS53, VSIG2, VSIG4, VSTM1, VWA1, VWC2, VWF, WAS, WASF1, WASF3, WFDC2, WFIKKN1, WFIKKN2, WIF1, WNT9A, WWP2, XCL1, XG, XPNPEP2, YES1, YTHDF3, ZBTB16, ZBTB17
